Source: Rummagene, which extracts columns of genes from supplementary tables. Genes are given as human symbols even where the study used another organism, and not in the table's order.

Genes (975): A3GALT2, AADACL3, AADACL4, ABCA4, ABCD3, ACADM, ACAP3, ACOT11, ACOT7, ACTL8, ACTRT2, ADAM30, ADGRB2, ADGRL2, ADGRL4, ADORA3, AGBL4, AGL, AGMAT, AGO1, AGO3, AGO4, AGRN, AGTRAP, AHCYL1, AHDC1, AIRIM, AJAP1, AK2, AK4, AK5, AKIRIN1, AKNAD1, AKR1A1, AKR7A2, AKR7A3, ALDH4A1, ALG14, ALG6, ALPL, ALX3, AMIGO1, AMPD1, AMPD2, AMY1A, AMY1B, AMY1C, AMY2A, AMY2B, ANGPTL3, ANGPTL7, ANKRD13C, ANKRD65, AP4B1, ARHGAP29, ARHGEF10L, ARHGEF16, ARHGEF19, ARID1A, ARTN, ASAP3, ASB17, ATAD3A, ATAD3B, ATAD3C, ATG4C, ATP13A2, ATP1A1, ATP6V0B, ATPAF1, ATXN7L2, AUNIP, AURKAIP1, AZIN2, B3GALT6, B4GALT2, BARHL2, BCAR3, BCAS2, BCL10, BCL2L15, BEND5, BEST4, BMP8A, BMP8B, BRDT, BSDC1, BSND, BTBD8, BTF3L4, C1QA, C1QB, C1QC, C1QTNF12, C1orf122, C1orf141, C1orf146, C1orf159, C1orf162, C1orf174, C1orf185, C1orf210, C1orf216, C1orf50, C1orf52, C1orf87, C1orf94, C8A, C8B, CA6, CACHD1, CALML6, CAMK2N1, CAMTA1, CAP1, CAPZA1, CAPZB, CASP9, CASQ2, CASZ1, CATSPER4, CC2D1B, CCDC17, CCDC24, CCDC27, CCDC28B, CCDC30, CCNL2, CD101, CD164L2, CD2, CD52, CD53, CD58, CDA, CDC14A, CDC20, CDC42, CDC7, CDCA8, CDCP2, CDK11A, CDKN2C, CELA2A, CELA2B, CELA3A, CELA3B, CELSR2, CENPS, CEP104, CEP85, CEPT1, CFAP107, CFAP144, CFAP276, CFAP57, CHD5, CHI3L2, CHIA, CIMAP2, CIMAP3, CIROZ, CITED4, CLCA1, CLCA2, CLCA4, CLCC1, CLCN6, CLCNKA, CLCNKB, CLDN19, CLIC4, CLSPN, CLSTN1, CMPK1, CNKSR1, CNN3, CNR2, COA7, COL11A1, COL16A1, COL24A1, COL8A2, COL9A2, CORT, CPT2, CPTP, CROCC, CRYZ, CSDE1, CSF1, CSF3R, CSMD2, CTBS, CTH, CTNNBIP1, CTPS1, CTRC, CTTNBP2NL, CYB561D1, CYB5R5, CYP2J2, CYP4A11, CYP4A22, CYP4B1, CYP4X1, CYP4Z1, DAB1, DBT, DCDC2B, DCLRE1B, DDAH1, DDI2, DDOST, DDX20, DENND2C, DENND2D, DEPDC1, DFFA, DFFB, DHCR24, DHDDS, DHRS3, DIO1, DIRAS3, DISP3, DLGAP3, DMAP1, DMBX1, DMRTA2, DMRTB1, DNAJB4, DNAJC11, DNAJC16, DNAJC6, DNAJC8, DNALI1, DNASE2B, DNTTIP2, DOCK7, DPH2, DPH5, DPYD, DR1, DRAM2, DRAXIN, DVL1, E2F2, EBNA1BP2, ECE1, ECHDC2, EDN2, EEIG2, EFCAB14, EFCAB7, EFHD2, EIF2B3, EIF3I, EIF4G3, ELAVL4, ELOA, ELOVL1, EMC1, ENO1, EPB41, EPHA10, EPHA2, EPHA8, EPHB2, EPHX4, EPS15, EPS8L3, ERI3, ERICH3, ERMAP, ERRFI1, ESPN, EVA1B, EVI5, EXO5, EXOSC10, EXTL1, EXTL2, EYA3, F3, FAAH, FAAP20, FABP3, FAF1, FAM110D, FAM131C, FAM151A, FAM167B, FAM229A, FAM43B, FAM76A, FBLIM1, FBXO2, FBXO42, FBXO44, FBXO6, FCN3, FGGY, FGR, FHL3, FNBP1L, FNDC10, FNDC5, FNDC7, FOXD2, FOXD3, FOXE3, FOXJ3, FPGT, FRRS1, FUBP1, FUCA1, GABRD, GADD45A, GALE, GBP1, GBP2, GBP3, GBP4, GBP5, GBP6, GBP7, GCLM, GDAP2, GFI1, GIPC2, GJA4, GJA9, GJB3, GJB4, GJB5, GLIS1, GLMN, GMEB1, GNAI3, GNAT2, GNB1, GNG12, GNG5, GNL2, GPATCH3, GPBP1L1, GPN2, GPR153, GPR157, GPR3, GPR61, GPR88, GPSM2, GPX7, GRHL3, GRIK3, GSTM1, GSTM2, GSTM3, GSTM4, GSTM5, GTF2B, GUCA2A, GUCA2B, H6PD, HAO2, HCRTR1, HDAC1, HECTD3, HENMT1, HES2, HES3, HES4, HES5, HEYL, HFM1, HIPK1, HIVEP3, HMGB4, HMGCL, HMGCS2, HMGN2, HNRNPCL1, HNRNPR, HOOK1, HP1BP3, HPCA, HPCAL4, HPDL, HS2ST1, HSD3B1, HSD3B2, HSPB7, HSPG2, HTR1D, HTR6, HYI, ICMT, ID3, IFFO2, IFI44, IFI44L, IFI6, IFNLR1, IFT25, IGSF21, IGSF3, IL12RB2, IL22RA1, IL23R, INPP5B, INSL5, INTS11, IPO13, IQCC, ISG15, ITGB3BP, JAK1, JUN, KANK4, KAZN, KCNA10, KCNA2, KCNA3, KCNAB2, KCNC4, KCND3, KCNQ4, KDF1, KDM1A, KDM4A, KHDRBS1, KIAA0319L, KIAA2013, KIF17, KIF1B, KIF2C, KLF17, KLHDC7A, KLHL17, KLHL21, KNCN, KPNA6, KTI12, KYAT3, L1TD1, LAMTOR5, LAPTM5, LCK, LDLRAD1, LDLRAD2, LDLRAP1, LEPR, LEPROT, LHX8, LIN28A, LMO4, LPAR3, LRIF1, LRIG2, LRP8, LRRC38, LRRC39, LRRC40, LRRC41, LRRC42, LRRC47, LRRC7, LRRC8B, LRRC8C, LRRC8D, LRRIQ3, LSM10, LURAP1, LUZP1, LYPLA2, LZIC, MAB21L3, MACF1, MAD2L2, MAGI3, MAGOH, MAN1A2, MAN1C1, MANEAL, MAP3K6, MAP7D1, MARCKSL1, MASP2, MAST2, MATN1, MCOLN2, MCOLN3, MEAF6, MECR, MED18, MED8, MEGF6, MFAP2, MFN2, MFSD2A, MIB2, MIER1, MIGA1, MIIP, MKNK1, MMACHC, MMEL1, MMP23B, MNMIP1, MOB3C, MORN1, MOV10, MPL, MROH7, MRPL20, MRPL37, MRPS15, MRTO4, MSH4, MTF1, MTF2, MTFR1L, MTHFR, MTOR, MUL1, MUTYH, MXRA8, MYBPHL, MYCBP, MYCL, MYOM3, MYSM1, NADK, NASP, NBL1, NBPF3, NBPF4, NBPF6, NCDN, NCMAP, NDC1, NDUFS5, NECAP2, NEGR1, NEXN, NFIA, NFYC, NGF, NHLH2, NHSL3, NIPAL3, NKAIN1, NMNAT1, NOC2L, NOL9, NOTCH2, NPHP4, NPPA, NPPB, NR0B2, NRAS, NRDC, NSUN4, NT5C1A, NTNG1, NUDC, ODF2L, OLFM3, OLFML3, OMA1, OPRD1, OR4F16, OR4F29, OR4F5, ORC1, OSBPL9, OSCP1, OTUD3, OVGP1, OXCT2, P3H1, PABPC4, PADI1, PADI2, PADI3, PADI4, PAFAH2, PALMD, PANK4, PAQR7, PARK7, PARS2, PATJ, PAX7, PCSK9, PDE4B, PDIK1L, PDPN, PDZK1IP1, PEF1, PER3, PEX10, PEX14, PGD, PGM1, PHACTR4, PHC2, PHF13, PHGDH, PHTF1, PIGK, PIGV, PIK3CD, PIK3R3, PINK1, PITHD1, PKN2, PLA2G2A, PLA2G2D, PLA2G2E, PLA2G2F, PLA2G5, PLCH2, PLEKHG5, PLEKHM2, PLEKHN1, PLK3, PLOD1, PLPP3, PLPPR4, PLPPR5, PNRC2, PODN, POMGNT1, POU3F1, PPCS, PPIAL4A, PPIE, PPIH, PPM1J, PPP1R8, PPT1, PRAMEF1, PRAMEF10, PRAMEF11, PRAMEF12, PRAMEF13, PRAMEF15, PRAMEF17, PRAMEF18, PRAMEF2, PRAMEF20, PRAMEF4, PRAMEF5, PRAMEF6, PRAMEF7, PRAMEF8, PRAMEF9, PRDM16, PRDM2, PRDX1, PRKAA2, PRKACB, PRKCZ, PRMT6, PROK1, PRPF38A, PRPF38B, PSMA5, PSMB2, PSRC1, PTAFR, PTBP2, PTCH2, PTGER3, PTGFR, PTGFRN, PTP4A2, PTPN22, PTPRF, PTPRU, PUM1, PUSL1, RAB3B, RAB42, RABGGTB, RAD54L, RAP1A, RAP1GAP, RAVER2, RBBP4, RBM15, RBMXL1, RBP7, RCAN3, RCC1, RCC2, REG4, RER1, RERE, RHBDL2, RHCE, RHD, RHOC, RIMKLA, RIMS3, RLF, RNF11, RNF186, RNF19B, RNF207, RNF220, RNF223, RNPC3, ROR1, RPA2, RPAP2, RPE65, RPF1, RPL11, RPL22, RPL5, RPS6KA1, RPS8, RRAGC, RSBN1, RSPO1, RSRP1, RTCA, RUMY2, RUNX3, RWDD3, S100PBP, S1PR1, SAMD11, SAMD13, SASS6, SCMH1, SCNN1D, SCP2, SDC3, SDF4, SDHB, SELENON, SERBP1, SERINC2, SESN2, SF3A3, SFN, SFPQ, SGIP1, SH2D5, SH3BGRL3, SH3GLB1, SIKE1, SKI, SLC16A1, SLC16A4, SLC1A7, SLC22A15, SLC25A24, SLC25A33, SLC25A34, SLC2A1, SLC2A5, SLC2A7, SLC30A2, SLC30A7, SLC35A3, SLC35D1, SLC35E2B, SLC44A3, SLC44A5, SLC45A1, SLC5A9, SLC6A17, SLC6A9, SLC71A1, SLC9A1, SLFNL1, SMAP2, SMIM1, SMIM12, SMPDL3B, SNIP1, SNRNP40, SNX7, SORT1, SPAG17, SPATA21, SPATA6, SPEN, SPOCD1, SPSB1, SRM, SRRM1, SRSF10, SRSF11, SRSF4, SSBP3, SSU72, SSX2IP, ST3GAL3, ST6GALNAC3, ST6GALNAC5, ST7L, STIL, STK40, STMN1, STPG1, STRIP1, STX12, STXBP3, SVBP, SYCP1, SYDE2, SYF2, SYNC, SYPL2, SYT6, SYTL1, SZRD1, SZT2, TACSTD2, TAF12, TAF13, TAL1, TARDBP, TAS1R1, TAS1R2, TAS1R3, TBX15, TCEA3, TCEANC2, TEKT2, TESK2, TEX38, TFAP2E, TGFBR3, THAP3, THEMIS2, THRAP3, TIE1, TINAGL1, TM2D1, TMCO2, TMCO4, TMED5, TMEM125, TMEM167B, TMEM200B, TMEM201, TMEM222, TMEM234, TMEM240, TMEM278, TMEM35B, TMEM39B, TMEM50A, TMEM51, TMEM52, TMEM53, TMEM54, TMEM59, TMEM61, TMEM69, TMEM82, TNFRSF14, TNFRSF18, TNFRSF1B, TNFRSF25, TNFRSF4, TNFRSF8, TNFRSF9, TNNI3K, TOE1, TP73, TPRG1L, TRABD2B, TRAPPC3, TRIM33, TRIM45, TRIM62, TRIM63, TRIT1, TRMT13, TRNAU1AP, TRNP1, TSHB, TSLIG1, TSPAN1, TSPAN2, TSSK3, TTC22, TTC34, TTC39A, TTC4, TTF2, TTLL10, TTLL7, TXLNA, TXNDC12, TYW3, UBE2J2, UBE2U, UBE4B, UBIAD1, UBL4B, UBR4, UBXN10, UBXN11, UQCRH, UROD, USP1, USP24, USP33, USP48, UTP11, UTS2, VAMP3, VANGL1, VAV3, VCAM1, VPS13D, VTCN1, VWA1, WARS2, WASF2, WDR3, WDR47, WDR77, WDTC1, WLS, WNT2B, WNT4, WRAP73, XKR8, YBX1, YIPF1, YRDC, YTHDF2, ZBTB17, ZBTB40, ZBTB48, ZBTB8A, ZBTB8B, ZC3H12A, ZCCHC17, ZDHHC18, ZFP69, ZFP69B, ZFYVE9, ZMPSTE24, ZMYM1, ZMYM4, ZMYM6, ZMYND12, ZNF326, ZNF362, ZNF436, ZNF593, ZNF644, ZNF683, ZNF684, ZNF691, ZNF697, ZNHIT6, ZRANB2, ZSCAN20, ZSWIM5, ZYG11A, ZYG11B, ZZZ3
Column: 41467_2026_78814_MOESM13_ESM.xlsx-Data_S11_-_1p_deletions-Gene

Genes (26): ADSS2, ARL2, CCNL1, CEPT1, CMAS, CTNNBL1, CXCR1, DDX39A, DDX46, DNAJA2, EIF5B, ESPL1, H2AC20, HEXIM1, HPRT1, MYH13, NCOR2, NFS1, PARVA, PLD2, POLR2E, QARS1, SYVN1, TRAPPC3, TRPM2, XPR1
Column: 41467_2026_78814_MOESM15_ESM.xlsx-Data_S13B_-_GSEA_lethal_genes-Genes

Genes (358): AAK1, ABL2, ACVR1, ACVR1B, ACVR2A, ACVR2B, ACVRL1, AKT1, AKT2, AKT3, ALK, ANKK1, AURKA, AURKB, AURKC, AXL, BLK, BMP2K, BMPR1A, BMPR1B, BMPR2, BMX, BRAF, BRSK1, BRSK2, BTK, BUB1, CAMK1, CAMK1D, CAMK1G, CAMK2A, CAMK2B, CAMK2D, CAMK2G, CAMK4, CAMKK1, CAMKK2, CASK, CDC42BPA, CDC42BPB, CDC42BPG, CDK11A, CDK11B, CDK13, CDK14, CDK15, CDK16, CDK17, CDK18, CDK2, CDK3, CDK4, CDK5, CDK7, CDK8, CDK9, CDKL1, CDKL2, CDKL3, CDKL5, CHEK1, CHEK2, CHUK, CILK1, CIT, CLK1, CLK2, CLK3, CLK4, COQ8A, COQ8B, CSF1R, CSK, CSNK1A1, CSNK1A1L, CSNK1D, CSNK1E, CSNK1G1, CSNK1G2, CSNK1G3, CSNK2A1, CSNK2A2, DAPK1, DAPK2, DAPK3, DCLK1, DCLK2, DCLK3, DDR1, DDR2, DMPK, DSTYK, DYRK1A, DYRK1B, DYRK2, EGFR, EIF2AK1, EIF2AK2, EPHA1, EPHA2, EPHA3, EPHA4, EPHA5, EPHA6, EPHA7, EPHA8, EPHB1, EPHB2, EPHB3, EPHB4, EPHB6, ERBB2, ERBB3, ERBB4, FER, FES, FGFR1, FGFR2, FGFR3, FGFR4, FGR, FLT1, FLT3, FLT4, FRK, FYN, GAK, GRK1, GRK2, GRK3, GRK4, GRK7, GSK3A, GSK3B, HASPIN, HCK, HIPK1, HIPK2, HIPK3, HIPK4, HUNK, IGF1R, IKBKB, IKBKE, INSR, INSRR, IRAK1, IRAK3, IRAK4, ITK, KDR, KIT, LATS1, LATS2, LCK, LIMK1, LIMK2, LRRK2, LTK, LYN, MAK, MAP2K1, MAP2K2, MAP2K3, MAP2K4, MAP2K5, MAP2K6, MAP2K7, MAP3K1, MAP3K10, MAP3K11, MAP3K13, MAP3K15, MAP3K19, MAP3K2, MAP3K20, MAP3K3, MAP3K4, MAP3K5, MAP3K6, MAP3K9, MAP4K1, MAP4K2, MAP4K3, MAP4K4, MAP4K5, MAPK1, MAPK10, MAPK15, MAPK3, MAPK7, MAPK8, MAPK9, MAPKAPK2, MAPKAPK5, MARK1, MARK2, MARK3, MARK4, MAST1, MATK, MELK, MERTK, MET, MINK1, MKNK1, MKNK2, MST1, MST1R, MTOR, MUSK, MYLK, MYLK2, MYLK4, MYO3A, MYO3B, NEK1, NEK10, NEK11, NEK2, NEK3, NEK4, NEK5, NEK6, NEK7, NEK9, NIM1K, NLK, NTRK1, NTRK2, NTRK3, NUAK1, NUAK2, OSR1, PAK1, PAK2, PAK3, PAK4, PAK5, PAK6, PDGFRA, PDGFRB, PDPK1, PHKG1, PHKG2, PI4KB, PIK3C2B, PIK3C2G, PIK3C3, PIK3CA, PIK3CB, PIK3CD, PIK3CG, PIKFYVE, PIM1, PIM2, PIM3, PIP4K2B, PIP4K2C, PIP5K1A, PIP5K1C, PKMYT1, PKN1, PKN2, PLK1, PLK2, PLK3, PLK4, PRKCD, PRKCE, PRKCH, PRKCI, PRKCQ, PRKD1, PRKD2, PRKD3, PRKG1, PRKG2, PRKX, PTK2, PTK2B, PTK6, RAF1, RET, RIOK1, RIOK2, RIOK3, RIPK1, RIPK2, RIPK4, ROCK1, ROCK2, ROS1, RPS6KB1, SBK1, SGK1, SGK2, SGK3, SIK2, SIK3, SLK, SNRK, SRC, SRMS, SRPK1, SRPK2, SRPK3, STK10, STK11, STK16, STK17A, STK17B, STK24, STK25, STK26, STK3, STK32A, STK32B, STK32C, STK33, STK35, STK36, STK38L, STK39, SYK, TAOK1, TAOK2, TAOK3, TBK1, TEC, TEK, TESK1, TGFBR1, TGFBR2, TIE1, TLK1, TLK2, TNIK, TNK1, TNK2, TNNI3K, TRPM6, TSSK1B, TSSK3, TTK, TXK, TYRO3, ULK1, ULK2, ULK3, VRK2, WEE1, WEE2, WNK1, WNK2, WNK3, WNK4, ZAP70
Column: 41467_2026_78814_MOESM16_ESM.xlsx-Data_S14_-_KINOMEscan_data-DiscoveRx_Gene_Symbol

Genes (387): AAK1, ABL1, ABL2, ACVR1, ACVR1B, ACVR2A, ACVR2B, ACVRL1, AKT1, AKT2, AKT3, ALK, ANKK1, AURKA, AURKB, AURKC, AXL, BLK, BMP2K, BMPR1A, BMPR1B, BMPR2, BMX, BRAF, BRSK1, BRSK2, BTK, BUB1, CAMK1, CAMK1D, CAMK1G, CAMK2A, CAMK2B, CAMK2D, CAMK2G, CAMK4, CAMKK1, CAMKK2, CASK, CDC42BPA, CDC42BPB, CDC42BPG, CDK11A, CDK13, CDK14, CDK15, CDK16, CDK17, CDK18, CDK19, CDK2, CDK3, CDK4, CDK5, CDK7, CDK8, CDK9, CDKL1, CDKL2, CDKL3, CDKL5, CHEK1, CHEK2, CHUK, CILK1, CIT, CLK1, CLK2, CLK3, CLK4, COQ8A, COQ8B, CSF1R, CSK, CSNK1A1, CSNK1A1L, CSNK1D, CSNK1E, CSNK1G1, CSNK1G2, CSNK1G3, CSNK2A1, CSNK2A2, DAPK1, DAPK2, DAPK3, DCLK1, DCLK2, DCLK3, DDR1, DDR2, DMPK, DSTYK, DYRK1A, DYRK1B, DYRK2, EGFR, EIF2AK1, EIF2AK2, EIF2AK4, EPHA1, EPHA2, EPHA3, EPHA4, EPHA5, EPHA6, EPHA7, EPHA8, EPHB1, EPHB2, EPHB3, EPHB4, EPHB6, ERBB2, ERBB3, ERBB4, FER, FES, FGFR1, FGFR2, FGFR3, FGFR4, FGR, FLT1, FLT3, FLT4, FRK, FYN, GAK, GRK1, GRK2, GRK3, GRK4, GRK7, GSK3A, GSK3B, HASPIN, HCK, HIPK1, HIPK2, HIPK3, HIPK4, HUNK, IGF1R, IKBKB, IKBKE, INSR, INSRR, IRAK1, IRAK3, IRAK4, ITK, JAK1, JAK2, JAK3, KDR, KIT, LATS1, LATS2, LCK, LIMK1, LIMK2, LRRK2, LTK, LYN, MAK, MAP2K1, MAP2K2, MAP2K3, MAP2K4, MAP2K5, MAP2K6, MAP2K7, MAP3K1, MAP3K10, MAP3K11, MAP3K12, MAP3K13, MAP3K14, MAP3K15, MAP3K19, MAP3K2, MAP3K20, MAP3K3, MAP3K4, MAP3K5, MAP3K6, MAP3K7, MAP3K9, MAP4K1, MAP4K2, MAP4K3, MAP4K4, MAP4K5, MAPK1, MAPK10, MAPK11, MAPK12, MAPK13, MAPK14, MAPK15, MAPK3, MAPK4, MAPK6, MAPK7, MAPK8, MAPK9, MAPKAPK2, MAPKAPK5, MARK1, MARK2, MARK3, MARK4, MAST1, MATK, MELK, MERTK, MET, MINK1, MKNK1, MKNK2, MST1R, MTOR, MUSK, MYLK, MYLK2, MYLK3, MYLK4, MYO3A, MYO3B, NEK1, NEK10, NEK11, NEK2, NEK3, NEK4, NEK5, NEK6, NEK7, NEK9, NLK, NTRK1, NTRK2, NTRK3, NUAK1, NUAK2, OXSR1, PAK1, PAK2, PAK3, PAK4, PAK5, PAK6, PDGFRA, PDGFRB, PDPK1, PHKG1, PHKG2, PI4KB, PIK3C2B, PIK3C2G, PIK3C3, PIK3CA, PIK3CB, PIK3CD, PIK3CG, PIKFYVE, PIM1, PIM2, PIM3, PIP4K2B, PIP4K2C, PIP5K1A, PIP5K1C, PKMYT1, PKN1, PKN2, PLK1, PLK2, PLK3, PLK4, PNCK, PRKAA1, PRKAA2, PRKACA, PRKACB, PRKCD, PRKCE, PRKCH, PRKCI, PRKCQ, PRKD1, PRKD2, PRKD3, PRKG1, PRKG2, PRKX, PRP4K, PTK2, PTK2B, PTK6, RAF1, RET, RIOK1, RIOK2, RIOK3, RIPK1, RIPK2, RIPK4, ROCK1, ROCK2, ROS1, RPS6KA1, RPS6KA2, RPS6KA3, RPS6KA4, RPS6KA5, RPS6KA6, RPS6KB1, SBK1, SGK1, SGK2, SGK3, SIK1, SIK2, SLK, SNRK, SRC, SRMS, SRPK1, SRPK2, SRPK3, STK10, STK11, STK16, STK17A, STK17B, STK24, STK25, STK26, STK3, STK32A, STK32B, STK32C, STK33, STK35, STK36, STK38, STK38L, STK39, STK4, SYK, TAOK1, TAOK2, TAOK3, TBK1, TEC, TEK, TESK1, TGFBR1, TGFBR2, TIE1, TLK1, TLK2, TNIK, TNK1, TNK2, TNNI3K, TRPM6, TSSK1B, TSSK3, TTK, TXK, TYK2, TYRO3, ULK1, ULK2, ULK3, VRK2, WEE1, WEE2, WNK1, WNK2, WNK3, WNK4, YES1, ZAP70
Column: 41467_2026_78814_MOESM16_ESM.xlsx-Data_S14_-_KINOMEscan_data-Entrez_Gene_Symbol

Paper: PMC13778204 (part 2 of 2)
